Source: Rummagene, which extracts columns of genes from supplementary tables. Genes are given as human symbols even where the study used another organism, and not in the table's order.

Genes (5): CYP17A1, NES, NGFR, NR2F2, THY1
Column: ANDR-8-1265-s004.docx-0-Antigen
Caption: The Netherlands overnight at 4°C (for antibody details optimized for immune staining see Table **S1**)  Table S1  Click here for additional data file

Paper: PMC7496384
